Paper: PMC10079833 (part 2 of 2)
Source: Rummagene, which extracts columns of genes from supplementary tables. Genes are given as human symbols even where the study used another organism, and not in the table's order.

Column: 41467_2023_37542_MOESM10_ESM.xlsx-Sheet1-Unnamed_6
Caption: RIP-seq in PLC-8024 cells and identified 1481 genes as IGF2BP1 target transcripts (Supplementary Data. **9**)  Supplementary Data 9
Genes (1311): UBE2E2, CAPN5, UBE2D2, PDLIM1, TCF3, CREBL2, LPCAT4, RPL41, MEAF6, MTF1, PDK2, RNPS1, CHD7, TRIB3, DRAM2, METTL9, USP31, POLR3D, RNF11, TPGS2, LRRC59, FOXP4, SMIM13, ZIC5, TLCD3A, CDK2AP1, MECP2, PRAF2, OAF, ZNF664, HMBOX1, GORASP2, PGAP2, KCTD15, RAB1B, TFG, VEGFB, TMEM164, F5, XPNPEP3, AK3, EFNA2, NSD2, VPS37A, C8orf88, VKORC1L1, BLTP2, TBC1D16, ZNF580, WSB2, ATMIN, NRBP2, RRAGD, CDKN3, RYBP, CCNJ, XPO6, TLE2, SZRD1, SIPA1L3, MSL1, KCTD20, ELK4, RAB10, MAP2K4, TEAD1, RNF130, SEMA6A, PACS1, OPA3, FAM193B, NFATC3, DCAF10, COA7, MT-ND1, PHF21A, YPEL2, PCBD1, GSE1, ATXN1L, LHFPL2, SHFL, SLC35E1, VPS26C, TUG1, SIRPA, ABAT, NUDT3, NCOA3, PPM1H, PCGF5, FAM135A, HABP2, RELA, TM7SF3, MBOAT7, PAK3, ABHD15, FGFRL1, ZMYM4, SSU72, SERPINA1, KCTD14, WWP1, TBL1X, SLC68A1, MIMS2, TRAM1, TNRC6A, LYPD3, ZBTB2, CXXC5, ASAP1, ATP11B, RHOQ, MASTL, PSD3, SLC16A2, GNG5B, TAB2, TCF12, CSNK2A1, RNF157, ZNF395, ATXN2, TIMM9, VSIG10L, PPP1R11, CRKL, USF3, DEDD2, PLEKHG2, TMEM184B, ONECUT1, RNF38, LITAF, TM7SF2, FUT8, RHBDD2, DERL1, BICRAL, AKT2, ARHGEF11, ZNF628, FAM222B, GAB2, CNOT4, INSL6, ETV6, BMAL2, SLC36A1, ANKRD17, WASF1, NAB1, INPP5A, KDELR2, PIERCE2, CHRAC1, ZMIZ2, RAB4A, ENTPD5, MLX, GLIS3, TFAP2A, CILK1, NPRL3, ANAPC1, PTPN18, SALL1, TRIQK, ZC3H12A, DKK3, ZMIZ1, PTPN14, FAM168A, STIL, SMARCD1, PEX19, ZYX, KHNYN, GTF3C2, KCNC3, DPM2, LIN52, CMIP, SDR39U1, LPCAT3, GLT8D1, ARIH1, CTDSP2, ACER3, GNG12, NTAN1, TRAM2, ATG9A, OSGIN2, HIVEP1, SMPD4, MAN2B2, PITPNA, LRRC8B, ANKS6, KLF4, PXN, UBQLN4, NR1D1, SLC10A3, PAN3, CCNY, VAMP7, VPS26B, BCL9L, CERS6, CCSER2, EPB41L1, SKI, RBSN, MAP2K7, ZNF160, MARVELD2, RAB28, GNA12, ZNF652, PRR11, DESI2, ARMC10, ATP6V1E2, TNFRSF1B, TMUB2, ADCY9, RHNO1, CPM, NFAT5, CLOCK, ADIPOR1, NAA60, PARM1, CTBP2, PPTC7, CES2, CBLL1, DYM, LIN7A, SAV1, MTUS1, PAICS, MAPK3, RSPRY1, C5orf22, NLGN2, CEP295, SSH3, ZBTB4, FAM53C, REXO1, ANKRD52, MEF2D, MAN2A1, NPIPB5, HOXA1, PROSER3, SLC35D2, RUMY2, NACC1, TMEM39A, PDZD8, IL1R1, CSNK1G1, MLXIP, TTL, TGFB1, PUM2, MORN4, DRAM1, TNFAIP3, RESF1, GTF2A2, EIF1B, SPRY4, ATN1, STK35, CIC, MYO19, LATS2, ATXN2L, TOX3, SENP1, CARM1, STX11, CRTC3, ZNF621, PPP2R5E, DYNLL1, ATF2, ETV5, FKBP1A, C2orf72, IL6ST, FBXO5, NECAP1, CHSY1, ISG20L2, SLC25A42, MEX3C, CBL, ATOSB, DVL3, ZCCHC2, ADGRD1, RBPMS, LAMTOR3, ZBTB49, CENPO, FOXK2, SEC24D, C6orf136, POM121C, SSH1, SYNPO, CCDC6, TLCD4, ARID3A, CNN2, PLP2, BRPF3, MED1, RARS2, ELOVL2, FAM168B, DMPK, GOLGA7, R3HDM2, DNAJC10, MAP3K9, CSGALNACT1, MEN1, SEC24B, STRADB, BRD4, EIF2AK2, TMEM60, LYSMD3, PDE6D, CCNK, E2F4, GNPTAB, TTLL5, PNO1, MED26, PHETA1, ATG4A, SCRN1, TGIF2, THRA, ALAD, ESYT2, AFF1, EP300, GPBP1, UBE2I, RAPH1, SERTAD3, EMP2, GPC6, KDELR1, SAP130, AK4, FOXJ2, PNKD, ZDHHC7, ATG12, UBE2G2, BCL9, DENND1C, MAP3K21, MFSD2A, DIMT1, ZNF124, BET1L, BTN3A1, TUSC2, MAP3K13, B4GALT5, GPX8, FOXO4, WIPF2, ZDHHC3, SRRM2, POMGNT2, KIAA1958, KLF7, WAC, EMSY, COX10, SLC7A1, RIPOR1, NAA11, SGPL1, TMEM263, HIC2, DDAH1, PANK3, NDST1, SERINC3, ARHGAP27, GALNT10, SMG7, STXBP1, ARMC1, POLR2J, KLHL36, SLC41A1, KIAA1191, GNAL, NLK, ATXN1, CALM3, ATE1, MTMR2, IRS1, TXNDC11, SOX12, ELK1, MAP3K11, PCGF2, PATL1, SERINC2, GAS2L3, UBE2J1, SP1, GTSF1, PRKAR2A, ACTMAP, LPP, PDK3, GLMP, FBRSL1, PLCXD1, ADM2, NEK6, ARHGDIB, WSCD1, YES1, SAMD4B, RBPMS2, RAB6A, SNAI1, DCBLD2, AFF4, GTF3A, LRRC8A, GPR180, MT-CYB, TJP1, RAP2A, SUZ12, HACD2, ARID2, PAPOLA, SMURF1, SIN3A, PID1, PLAGL2, C22orf39, ENTREP3, POFUT3, ANKRD13A, GRPEL2, NFU1, FBXW2, PTBP3, ANO6, PIAS3, CLIP2, ZKSCAN1, TMEM131, ATP13A3, KIAA1549, PCED1B, NRSN2, BAG4, NT5DC2, TRIM14, AURKA, ORMDL1, DUSP5, KLF10, NFE2L2, BTBD1, TOX4, ABHD13, CEBPZOS, DUSP16, ADGRL2, MFAP3L, NUAK1, RUNX3, TULP3, PRKX, DMWD, MYPOP, ASXL2, PTPN12, HELZ, TMEM184C, ZFP36L2, DTX4, METTL16, MED29, AAK1, PER3, PRRC2C, ATP23, CTDNEP1, GPRIN3, NUFIP2, RPS6KA3, MEGF9, RAD23B, BLTP3A, BAMBI, TEAD3, LRRC58, HSPB8, XPOT, RTL8A, SLAIN2, SEC24A, WASF3, STX16, UBE2G1, STIM1, B4GALT3, TRIM26, SELENON, SCAF4, EIF1AD, TNFAIP1, CS, ERLIN1, VASH2, VEZF1, NGRN, KLF11, NT5C3B, ZBTB38, DDA1, KIF3B, ZNF865, CPTP, TPCN1, SUV39H1, TAF9, RANBP9, BTBD2, RPL39, PARP6, C1QL1, NPAS2, ALMS1, CCNT1, CRTC2, SP2, ATP6V0E2, VGLL4, GALNT1, CEP192, NRBF2, MMD, NXT2, ZNF710, SERTAD2, RARA, PRADC1, SHOC2, PIK3C2B, MLXIPL, AKT1S1, LYRM1, MARF1, CCNJL, SPEN, NSD3, MBNL2, RAB3B, PRR36, GLCCI1, PIGT, ST3GAL1, C2CD2, MKNK2, SLC7A6, TXNDC12, CEP89, LGR4, KCMF1, SLC39A6, NETO2, FAM20B, ATP8B2, ZNF644, HERPUD2, PHACTR2, ELK3, SLC6A8, TULP4, TMEM254, BIRC3, FOXJ3, JMJD1C, PRR14, ARPIN, MOSPD3, LRRC8D, UBAP1, UBAP2L, BCL7B, PKP4, TSEN15, DMTN, KIF3C, TOB2, TUBG2, RNF19A, SETD1A, DENND1A, COQ9, REEP6, BRK1, BRD10, SLC25A44, BMPR2, SMAP1, ARID3B, SPATA2, HIBADH, AP3S2, RNF44, PSEN1, FOSB, ENTPD7, ABHD4, HCN3, KRT10, TMEM123, EEIG1, NDRG3, BACH1, TMEM38A, PHF12, VPS37C, CAMK2N2, NREP, FEM1B, PTPRA, CPNE3, C1orf115, ARHGAP17, SLC1A6, TUBGCP4, FOXM1, FARP1, PIEZO2, TNFRSF21, SLC25A23, NUMBL, FAM131A, FOS, SETD7, IDS, NACA2, SLC48A1, SH3BGRL3, TAF6, MAML1, UBQLN1, CHAMP1, KDM6A, HIPK1, SUMO2, UHMK1, PRDM2, EI24, RAB8A, SLC44A3, XXYLT1, VPS54, ZNF609, YTHDF1, DPH3, PPARD, YTHDF3, SLC22A23, CHRNB1, HNF1B, CDC42SE2, SLC35D4, HLF, AMZ2, CDV3, CHMP3, SPRED2, PER1, KLF13, NR3C1, ERRFI1, RBMS2, WDR45B, GATAD1, CORO2A, CDON, BTBD7, FAM171B, OPN3, CCDC92, SPINDOC, SLC35F2, BCL3, RPL28, RAB22A, ZDHHC6, TMEM183A, DAZAP2, C1orf198, DENND4B, RXRA, ANXA9, TESK1, MSL2, RAB14, RNF26, LRP10, TAB3, SLC35C1, CCL15, UBP1, SERPING1, LHPP, MLEC, FAM222A, ADNP, TIMM22, SLC29A4, ENPP1, TSC22D4, LRFN3, CPSF7, MBD2, KLF3, GIT1, OTX1, UBALD1, GLRX5, DCAF16, KLHDC2, PTP4A1, SMIM10L1, PLPP5, MYRF, ARK2N, CHP1, GNA13, HMGA1, RMND5A, PLAGL1, SH2B3, LCLAT1, H6PD, PHC3, TFCP2, EGR1, STK16, CHMP7, HS2ST1, PCBP2, WNK1, CACUL1, FAF2, SLC38A12, UPK1A, RREB1, ELAPOR2, RUBCN, ZFP64, TNFRSF1A, CSNK2A2, TCTA, ZFHX3, S100A11, ERF, PABPC1, TFPI, ZNF532, CCNG1, TLK1, ARHGAP32, BTF3L4, POU2AF3, ZCCHC14, ELL2, BAZ2A, DCAF11, MAP4K5, RAP2C, ZNF362, RITA1, NR4A3, UVRAG, DSE, BUD13, SDC3, BRAF, VSIG10, GNG4, SORBS1, LZTS3, SHC1, EEF2, GRINA, CCDC86, ZBTB22, ZFP36, TMED7, SLC25A43, GAS7, ZNF236, ZNF140, TMEM97, TSPAN17, CAPRIN1, VPS39, SNAP25, TMEM223, STPG1, RFX5, TMEM178B, ABHD2, YIPF1, TPD52, RAB5C, PLEKHA1, MAX, MANEAL, FOSL1, C1RL, SLC39A9, SPIN1, TCTN1, TIMD4, UBAP2, SP3, TTLL4, FOXO1, ADNP2, TMEM143, PAQR5, NME4, UBE2D4, BTG2, AIF1L, MEIOB, ARF6, SUMO3, HNRNPUL1, ARFGEF2, EGFR, CBX5, CCNI, CLCN6, SLC35B3, ICMT, ZNF121, ZNF592, TSKU, NPLOC4, PROX1, UBE3B, KCTD3, MIDN, ESRP2, PPP2R5D, CRISP3, ENAH, PLBD2, CNOT6, LMNB2, PPP1R15B, NCOA6, FNDC3B, NDEL1, SPSB1, CDC42EP1, RIPK2, SCAMP4, MAPK1IP1L, JUNB, EIF2AK1, WASL, EPN1, SPRING1, SLC17A7, SHISA5, PPP1R18, SGMS1, NIPA2, PPARG, C19orf12, NOA1, ABITRAM, C2orf68, SLC15A1, EFCAB14, MSI1, ARL5B, YKT6, SMCR8, PLPPR2, NLGN4X, KDM6B, SENP5, SAR1B, MED9, SIK2, WASF2, POLR1D, SF3A2, XPO7, MED13, TMBIM1, MAPK1, DAB2, PCBP1, POGZ, C6orf62, MOB1A, SZT2, ANKIB1, PI4K2A, ESCO1, PLEKHB1, CNOT9, CD276, RHOG, ZBED3, GPX2, S1PR2, JUND, CRK, TEAD2, AMMECR1L, ZDHHC16, CTDSPL, MED13L, RNF214, PPP2R5A, OXA1L, ALKBH5, UBE2Q1, CREB3L3, SLC35E2B, SH3GLB1, DNAJC4, TMEM126B, SAMD8, SLC38A1, JMY, EIF5A2, C6orf120, ABHD12, SNX3, CERS2, TP53INP2, APBB2, CYREN, GAREM1, SETD5, SMIM15, YY1, SBF2, C11orf24, MCFD2, UBE2R2, CDC42SE1, CAMTA2, TPRG1L, SOS1, ERGIC1, SH3KBP1, SLC35A4, MT-ND5, VKORC1, RAB5B, MANBAL, TCEAL8, RAB11FIP5, IL13RA1, SESTD1, EEF1AKMT3, PTPRM, NUP58, ARAF, RAB3D, PEG10, TMED2, MCUB, CYP2S1, NIPSNAP2, NBDY, GNG5, BRD2, ANKH, RIMS3, IFNGR2, ARID1A, WDFY1, USP10, SRC, MOB3A, AGO2, RUSC2, LMBR1, BCL2L1, BMP2K, MTRR, CEACAM1, HOXA3, TRIM29, EIF4G3, INIP, MED14, TBL1XR1, SPG21, KCTD2, GPX3, MON1B, ADAMTSL4, ZNF384, FBXW8, BACE1, MAML3, GSK3A, BICRA, TSPAN9, ZNF496, NDC1, RBM24, SPIRE1, CABLES2, SOCS2, SREBF2, ZNF473, R3HDM1, ALG2, GNAZ, GLTP, IGF1R, SLC25A51, CRYAB, PIP4K2A, SPATS2, TSC22D2, TMEM167B, NFYA, TGIF1, PRDM4, RAF1, ARRB2, AGO1, DCLRE1B, ZBTB7A, MBNL1, NUTF2, MANSC1, UBXN2B, ABI2, MPV17, IQSEC1, PPARA, SOCS7, DCP1B, PTGS1, KREMEN1, FAM219A, PTTG1IP, FLOT1, RBM12, POGK, VAMP2, SLC2A4RG, EXTL3, DCAKD, STX17, MAL2, WBP1L, RLF, SLC31A1, ALG3, RFFL, TTYH3, CDK16, RTL8C, PEDS1, POM121, NHSL3, AGBL5, DDIAS, RBFOX2, HIPK3, SATB2, CBFA2T2, DUSP8, SEMA4G, THPO, COA1, TMEM41A, TRIB1, PPP1CC, FOXN3, HOXC10, FOXO3, PROSER1, TICAM1, NKIRAS2, ZNF468, RNF41, C14orf132, HMG20A, ACVR1, FAM120A, JPT2, PPP1R10, XKR8, ANKRD40, ZNF689, USP3, NFIC, MT-CO1, TIMP2, CDR2L, BTN3A2, PDPK1, MET, DYRK1A, SLC29A3, ZNF275, PIP5K1A, TBC1D22B, TNS1, ABLIM1, HPS3, LSM12, RNF139, DAG1, RPS17, PRKAB1, SLC35H1, SETD1B, ADAM9, WWC1, FBRS, CD302, CITED2, NRAS, OSBPL9, TMEM248, PDE8A, PPIL3, GCNT2, STK40, MARK4, HEG1, MIDEAS, MAP3K3, FAM8A1, PPP1R9B, PURB, ABL1, WIPI1, CNTN1, FAM120AOS, SYT7, RPL15, MAST2, LARP1, KPNA6, PRRT1B, DIXDC1, CCNYL1, B4GALNT1, MBD5, MID1, POPDC3, RPS27, IL6R, GNAQ, EEIG2, EIF3L, C6orf89, STX2, AKIRIN1, RC3H2, UBALD2, BMERB1, CDA, ARHGAP21, STARD7, PRUNE1, TP53INP1, MMP24OS, JOSD1, MBD6, QSER1, USPL1, CFAP263, ANKRD27, PPDPF, ZFAND3, SLC71A2, MAVS, ATF6, GLO1, CREB3L1, GPR160, TBC1D25, AGPAT1, AGFG1, SH3D19, HINT3, FABP1, LIN54, HMGA2, MLLT10, ZNF385A, PCYOX1, RNF4, RAB7A, NR4A2, PRXL2A, GNA11, SNAP29, MXRA7, KCTD13, SIAH2, CPLX1, ERC1, SENP2, DNAJC3, SH3RF2, CAPNS1, SLC20A2, MTSS2, CIB2, KANSL1, PTPN3, TJAP1, MXD4, PABPC3, MASP1, CXCL16, SLC25A39, ZFP36L1, ABHD17C, KMT2A, SIGMAR1, PIGS, MAPK6, SMAD5, SCMH1, TAF5L, B4GALT7, SMAGP, VTI1B, CIZ1, C5AR1, SH3GL1, MLF2, DR1, BLTP1, RGP1, CDK18, TCF20, PRKD3, PHF1, VPS37B, KMT2D, LDOC1, ARNT, ARL2BP, MAPK7, BLOC1S3, CACNB2, EARS2, MT-CO3, XPR1, GOLPH3, ZDHHC20, MIEF1, TBC1D17, PGRMC2, ATF7, NABP2, ZDHHC2, MAPKAP1, ARHGAP35, A4GALT, TIMM10B, KMT2E, USP30, RNF43, PCNX1, BCL6

Column: 41467_2023_37542_MOESM2_ESM.xlsx-Sheet1-Supplementary_Data_1_All_differentially_upregulated_genes_identified_by_CRISPR_Cas9_activation_library_screen
Caption: profiling of clinical samples that are responsive or non-responsive to OXA treatment (Supplementary Fig. **1**)  Supplementary Data 1
Genes (747): PET100, ATP5PD, RAP1GAP, ATP5MF, CD248, SH3TC2, GOLGA4, OR6M1, NMBR, ZDHHC15, NASP, TMPRSS5, FAM174A, SLC26A9, CHD4, IP6K3, SH3GL1, TMEM181, CBLC, LENG1, MIER2, NMNAT3, MAPRE1, CFAP20DC, INTS15, TULP3, BCOR, FAT4, SHISA2, STON1, TM4SF4, HGSNAT, WDFY3, MB21D2, SVOPL, SPOPL, NAA40, SH3BGRL3, ZNF676, ZNF174, ERAL1, RAD51C, FAM221A, PRPF39, H2AC8, MBTPS2, UTS2B, SPATA31C2, LSM4, ADD1, KLHL9, CCDC15, BEND6, SPRR3, CSNK1G3, CDYL2, WDR24, STAG1, ARID3A, PACSIN3, SDF2L1, WBP4, CEP76, TNS1, ARHGAP11A, SLC6A13, INSIG2, SLC47A1, ZNF512, AGPAT5, NUP210, ZSWIM4, HK3, TMEM9, NLRP7, NCAPH2, ABCD2, CASC3, NFKBIB, MAS1, FZR1, DCTN4, TUBB6, VRK3, OR52N2, AFDN, DAGLA, KLF6, TMEM252, EMILIN2, DAW1, CSNK2A3, NF1, PCDHAC2, CTNNA1, RAB19, PALB2, RASSF10, UNC5D, PAFAH1B1, MFSD6L, ANKRD10, L3HYPDH, MYEF2, LUM, CACNA1E, KRTAP5-1, IRF3, TMC4, ATP5F1C, XRCC4, NLRP11, NEDD8, UBN1, PGBD1, F2RL3, KCNJ12, UBR4, MARCKS, CD2, SCGB1D2, FAM114A2, PLPP4, TLCD3B, OR10H3, DNAJC5, NGEF, CD300LD, ACBD3, ARHGEF16, ENGASE, CRAMP1, MRPS21, SPHKAP, CYP2J2, ASNS, ACOT8, PIEZO1, SUSD1, ABCA1, CDK8, WNT10B, SPMAP2, ZFAND3, SULT1C4, PSMD11, NUCLEOLIN, DNHD1, SMARCA5, ZNF568, VWA5B2, CASQ1, GINS4, COX5B, MVB12B, CDHR4, TANGO2, PPP1R3F, TRPT1, ADIRF, KIAA1549L, MFAP3, C1QTNF3, TTN, RHOA, NGRN, ZNF486, TRMT61B, HSF1, NOP53, CFAP53, ADM, ATP1B1, PLEKHM1, SYCP1, ACSBG1, SPMIP4, RNF213, DEFB130A, CCDC74A, RAPGEFL1, KCNMB4, CREB3L3, LSM1, UBXN11, SLU7, KANK3, SGPP1, CSN3, KRTAP12-3, CPT1A, PLS3, SKIL, HRK, DNAI3, HSD17B3, PCGF2, HMG20B, SLITRK2, SGSM1, SMARCC1, SULT1C2, PRMT3, CDKN2AIP, APLP2, NALCN, PAFAH2, NXPH1, SLPI, AP3D1, SLC25A11, SLC5A7, YEATS2, FER1L6, ZNF766, BACH1, OTUD6B, RERGL, RNF7, OXA1L, TIMM29, CHMP5, GRIK5, VPS54, SULT4A1, MAP3K6, RNF151, TNNT3, ZNF141, VTA1, APOLD1, ARSG, IFT43, HTRA2, POC5, RTN4IP1, ARL10, LY6G6C, MAP4K2, TP53I3, DNAJC25-GNG10, TRABD2B, ADCY2, CLEC3B, RHOD, GJB4, SNRNP200, WDR12, FRK, DPY19L1, ANKRD12, GFAP, UBXN8, SMAD2, APOBEC3C, EDA, FOXN2, HAUS4, WDR75, ZNF233, ZBTB47, CYP4X1, CAMKK1, SLTM, TMEM86A, CCDC85A, KCNK4, ANP32D, SACS, HERC3, BOD1L2, RSF1, ASB12, UQCR10, IFNA2, DPM2, SLC6A1, LYRM1, CST11, HMG20A, VN1R2, ADCY8, PLK2, OR5L2, BNIP5, TARS3, PGAP4, SLC25A29, NBPF15, ETV6, VPS33A, SLC22A13, IFNE, MED13, ATP6V0D2, ODAM, TMEM130, OR1J4, NOVA1, CDC42BPB, IGSF22, SMAD9, SNX19, DNAJB7, ELOVL4, OVGP1, ALDH8A1, FAM234B, GARNL3, ZNF595, MKI67, LRRC4, SLC20A1, TJP3, TENM3, ITLN1, OSR2, TPRG1, HIPK2, PDSS2, RTP1, TMOD1, AVP, SYCE1L, SFRP2, ADRB3, PCSK9, DUSP8, MMD, TRIM58, NMB, OR1N1, MACIR, KRTAP5-5, ARL14EPL, NKX2-1, TAF15, PPFIBP1, UBFD1, CCDC110, PDPK1, MEDAG, FKBP8, SLC7A2, PITHD1, TIMMDC1, CABLES2, TPP1, MOB3A, EID1, FAM47A, SMIM21, CCP110, EAPP, USP24, SLC22A23, ADH4, FAM186A, FHIP2B, PCSK6, PHF21A, XPNPEP2, ZC3H7A, TBCB, DDB2, ATP6V0E2, TGM6, OR5K3, RIMS4, UTY, BMP8A, MED16, RECQL4, CCDC138, CDK20, RPL29, GALNTL6, TMEM132B, PPFIA4, TGOLN2, H2BC3, SPTLC1, COMTD1, AQP4, SAP30L, TEX30, PRRX1, NCKIPSD, NOC4L, BAIAP2L1, FBXL20, CCBE1, DENND2D, H1-7, ACO2, ENPP5, BSX, HIKESHI, OR4C3, TMEM220, PYY, PLA2R1, PLPPR5, KCNH6, OR3A3, UGT2B28, PLEKHA8, AGTR1, SVOP, MAP4K5, XPC, CLDN16, RDH11, TUBA1A, LRFN3, CA3, KRTAP9-1, NHERF1, IFFO1, SLC29A2, XCR1, ALKBH2, HOXC8, PRP4K, SRP72, PIAS2, ZNF665, ASAH2B, SPDYE1, IL9R, SOSTDC1, NHSL2, TBC1D10C, DDX43, CD79A, FKBP10, ELFN1, FANCE, TMPPE, SPNS2, GHRL, WFIKKN1, DIPK1A, CRHBP, ITGA11, LIN28B, MIDN, RPL28, HS3ST1, PPHLN1, ENOX1, IER5, SNTN, NFKBIA, PLCD4, RPS6KA6, GLI3, ALDH1A3, TAAR6, ZNF512B, TSNAX, GLB1L3, TUBB3, GMEB2, ATP2B3, MAP3K7, SEMA6A, ECI2, OR52E8, MAK16, YME1L1, ACP6, LRRC7, ARHGEF35, PRORP, FOXD4L4, PALM3, SSR3, TRMT61A, SPIN4, EEF1A2, CSTF2T, ALOX5AP, SAMD9L, ABHD6, CCDC80, PER2, CDK11B, SNX25, MYRF, SELENBP1, OR4P4, FNIP2, BTN3A1, DDX27, TEX47, GAB3, SMCO4, IDH3A, POC1A, ST6GALNAC4, PRPF6, VSTM4, ZNF20, HEXIM1, VPS13D, THBS1, RPS2, SCRT2, USP14, LRRFIP1, DDX52, EBF2, ATP6V0D1, FOSL2, MYBL2, PLBD1, ACTL9, WDR91, SRSF9, WRAP73, ATP13A5, PXT1, HECTD2, ERG28, NOXO1, CNIH1, LRFN4, PSCA, TLCD2, TBC1D16, SHANK2, SEPTIN4, LRRC37A3, ZC3HAV1, CEACAM18, NDUFV1, BACC1, ARFGEF1, UBE2U, PERM1, DOLK, TADA2B, KYAT1, H4C6, PLXND1, ATG10, SLC12A2, SLC28A2, ADAM10, LRRC75A, CD81, LYRM2, ATXN1, C1orf35, LINGO2, ZNF582, CTF1, HNRNPLL, MTM1, RPS4Y2, CD109, TEX264, SLC7A11, HARS1, PTHLH, PMP2, SNX9, GLIPR2, OR4Q3, GSAP, GUCA2A, CHFR, ALKBH6, GPRC5D, METTL23, GPC4, TMEM196, TRIM44, BSN, TAGLN3, ADGRG4, PNLIPRP1, SLC32A1, PRDM8, PLXNA3, CCDC86, FAM20B, TRMT5, GLYCTK, FUT6, ZNF709, NCOA2, SLC28A1, TRIM45, RPF1, C19orf81, FHIP1A, TGFB1, SPRN, SLCO1B1, LRRC30, SACK1D, ZFP28, DAPP1, NUPR2, KRT13, SPINK13, AKAP14, CRHR1, FAM171A1, ARID5B, ACTG1, ANKRD20A1, GRSF1, SRF, GSDME, MUC2, RPL36, FER1L5, C1QTNF6, FBN3, IMP3, DPP4, PSMD2, MMP1, GDF5, FADS6, HS6ST1, PRKCQ, VPS37B, HMGN2, KRT39, HSPA1B, LCMT2, TRIM73, NYX, ZNF786, BAK1, OR6T1, KCND3, PISD, EVPLL, RAB6D, TFAM, FERMT1, LCA5, ZNF618, ZDHHC23, MTSS1, KIAA1958, LHCGR, NPS, ITGA7, DSP, SPATA31A6, AVL9, RIOK3, GRTP1, TMEM26, RPL13, WARS1, TUBB4A, SPMAP2L, HYCC2, CMIP, PCDHGB3, LUC7L, EYA2, ADAMTS9, IPO5, QNG1, AFAP1, PTPRU, ZG16, PLBD2, FIG4, PIP4K2B, HEBP2, CRK, TUBB2A, CRIP2, OR2A5, TMEM270, ARHGEF4, APCDD1, DDX31, RAP2C, ZNF507, PIERCE2, DPF2, DMAP1, ST3GAL1, TECPR1, MYOD1, ZNF99, FGF21, CFAP410, TXNDC2, C8orf33, RPL11, CSMD2, ZNF470, REG1A, PLD4, NAA11, STYK1, AASDH, FNBP1, TRIM62, LYN, DNAAF6, ANP32B, SLC36A4, TMEM94, GMEB1, GPR149, FAM81B, BRINP2, DOCK4, HAUS5, CDX1, TXNDC9, DPP8, PITPNM3, PCDHA8, MYL2, SNRPA, RIPPLY1, IPPK, RHBDD2, SLC27A4, NSUN7, CPNE7, PROX2, DHRS7B, ELMO2, SLC15A4, IL23R, CDC42, RIT2, ADAM18, CLDN18, PSEN2, DLX1, INHBE, PRDX1
